Gene lists read by software from the paper's tables and supplementary files (Rummagene). Names were converted to human gene symbols, whatever the organism studied; row order is not kept.

Genes (6): CTIF, CERS5, FMN1, BRD10, TMPRSS12, LOXHD1
Column: 12864_2016_Article_2459.nxml--Gene_distance_to_nearest_genes
Caption: on variants with MAF > 0.005. This results in us testing a total of 2**3**  Most significantly associated SNPs identified in the PLINK analysisKIAA2026LINC00708(232261), LINC00709(775047)CERS5TMPRSS12BMP4(179,932), CDKN3(260,187)SCG5(19,062), GREM1(1,845)FMN1CTIFLOXHD1

Paper: PMC4776370
